Paper: PMC13534220
Gene lists read by software from the paper's tables and supplementary files (Rummagene). Names were converted to human gene symbols, whatever the organism studied; row order is not kept.

Column: v1.xml-Table_1-Gene
Genes (7): ACTB, SYK, NR4A3, CCN1, GAPDH, ANGPTL4, KLHL6

Column: v1.xml-Table_2-Gene
Genes (5): SYK, NR4A3, KLHL6, CCN1, ANGPTL4
